Paper: PMC7712424
Source: Rummagene, which extracts columns of genes from supplementary tables. Genes are given as human symbols even where the study used another organism, and not in the table's order.

Column: Table_1.xlsx-Supplement_table_2-2-Supplementary_Table_2-2_DEG_in_EC_with_IL9_high_and_IL9_low
Caption: the TCGA Pan-Cancer dataset. And immune-related and stromal related genes were further identified ( **Supplemental Table 2**)  1. The immune scores and stromal scores of EC. 2. DEG in EC with IL9 high and IL9 low  Click here for additional data file
Genes (256): CD300E PRMT2 PRL FZD10 TSPAN19 EPHX3 FER1L5 HAND1 ALG1L2 PTGR3 CCDC42 MAGEH1 KCNA1 IL32 FRMD1 PKDREJ ACVRL1 CLDN6 GCK MYL9 PRSS1 ZNF704 ALX1 FNDC3B DOK5 TAF9 GAPVD1 OOEP BLTP3B CASP10 AMH ABCC12 EDRF1 OXCT1 ENTPD3 SSTR1 SMYD5 TRO SPAG6 TMEM132C CDC42EP5 LCN6 CPEB1 NOL10 PLCE1 EIF1B HTR3B TP53TG3B RPS6KA1 DDX4 PFDN4 ZNF334 CER1 ZBTB6 GFRA4 APPL1 CNTNAP4 NXF2 FAR1 ZIC3 BIRC7 BNIP3 CHMP3 LRRCC1 DCAF12L1 INHBE CTAG1B PTGFRN ISL2 CCDC137 LIX1 NTSR1 HDAC7 EYA4 SLC6A9 C7 RTL8A LGI1 SAP30BP SLC35F6 H3C11 SLC6A15 AGTR1 IGSF1 NPY FREM2 ZIK1 RD3 PDE6G PDIK1L XAGE1B GRID2 IL17RB ASPA DCAF15 BPI S100A5 S100Z INSM2 MAGEL2 PEF1 MTMR14 TRPV6 PLA2G4C NFIA PAGE4 THY1 VWDE MAGEA2 TLE6 ELF5 SKIDA1 NKX3-1 RTEL1 MAGEA10 BCL2L1 BRINP1 AVPR2 ADH1B SELENON NUP54 RAB3C GALNTL6 PDE3A PPIA XIRP2 CDH18 CNGB1 ANKRD7 NSD3 SGMS2 AJAP1 MAGEA12 USP44 NXF2B RAB34 WEE1 ATP1A4 AMZ2 CTDNEP1 ERMN SUMO2 PCDH11X CLDN10 BLOC1S5 ARHGEF17 ANGPTL4 SDF2 SLCO1B1 STX10 LDAF1 KNG1 TMCC2 MEOX2 NKAIN4 PRPF6 LIN28B RTL1 EXPH5 RBFOX1 CUZD1 AAK1 MACROH2A1 PAQR3 CEP250 TANC2 MACROD2 PGAM1 TCF23 ZNF845 ZNF229 WFIKKN2 ZNF727 SLC22A2 GPR26 AGMO ISCU IL17B RNF212 SCN2B OGFR KLHL4 CCBE1 MNX1 FOXI3 NDUFAF5 HSPB2 METTL2B ZSCAN10 HRC MDGA2 RTN4RL1 TMEFF2 ANKRD13C CRELD2 ESR1 RNF167 BEX5 CIAO1 CCNC TTPA SOX14 NRSN2 PLD3 TSHR MAGEA1 PRRG3 ANGPTL2 CHST12 ZNF597 FOXA2 IPO11 BCDIN3D OTC MAGEA11 LCN10 CEBPE SRRM4 RECQL5 CLDN16 HMGCLL1 C1QL2 POU6F2 PENK ELAPOR1 MRPS23 LHX1 DDX25 RPAP3 NLRC4 COL9A1 CES3 DYM ZIC5 MAG TMEM53 RIMKLA SLC1A6 PIPOX VWC2 RALGAPA1 QTGAL TAMALIN PHOX2A SPATA21 MTCH1 CFHR1 TCP11 PILRA CPT2 HIC1 PLAG1 NEUROD1 OPRK1 MAGEC1 VAC14
